Paper: PMC7560606
Source: Rummagene, which extracts columns of genes from supplementary tables. Genes are given as human symbols even where the study used another organism, and not in the table's order.

Column: 41598_2020_74051_MOESM1_ESM.xlsx-mRNA_1h_over_0h-Gene
Caption: (NGS, Illumina) was performed to measure the changes in mRNA and miRNA expression at **1**  Supplementary Table 1
Genes (619): ABI2, ACTA2, ACTRT3, ACVR2A, ACYP2, ADAMTS9, ADAMTSL4, ADAT3, ADCY1, ADCY7, ADGRB2, ADGRF3, ADIRF, ADM, ADM5, ADPGK, ADPRH, ADRB2, AIMP1, AJUBA, AKT3, ALDH1B1, ALOX12B, ANG, ANKRD9, ANXA2, AP1G2, AP4S1, AP5B1, APOF, ARHGAP23, ARID4B, ARL17A, ARL4D, ARL6IP6, ASPG, ATF4, ATF5, ATP10D, ATP5F1D, ATP5MC2, AZI2, B3GALNT2, B3GALT4, B4GALNT3, BAG5, BAG6, BAK1, BBIP1, BBS5, BBS7, BCCIP, BHLHE40, BICRA, BIN3, BLTP3A, BORCS5, BRME1, BTBD16, BTBD19, BTG2, C10orf143, C11orf42, C11orf91, C19orf12, C19orf33, C19orf81, C1orf116, C4orf36, C6orf132, C6orf62, CA11, CABLES2, CACYBP, CAPN12, CAST, CASZ1, CATIP, CATSPERG, CCDC85B, CCN1, CCNE2, CCNL1, CCT8, CDC20, CDC26, CDC50B, CDK16, CDKN1A, CEBPD, CELSR2, CENPT, CEP295, CEP85, CHCHD5, CHI3L1, CHMP4A, CHRNB2, CIMAP1A, CIMAP1B, CIMIP7, CKS2, CLDN4, CLEC5A, CLK3, CLTC, CMC2, CNOT7, COG8, CORIN, COX11, COX20, CP, CPLANE2, CPNE5, CRY1, CRY2, CRYBA1, CSNK1E, CTC1, CTNNB1, CTSW, CXADR, CXCR6, CYB5D2, CYB5R1, CYP2E1, CYP51A1, DCAF13, DCBLD1, DCBLD2, DDAH1, DDX56, DDX59, DEFB1, DES, DGKH, DIPK1A, DLGAP4, DPY19L3, DRAM1, DSE, DTNBP1, DUSP1, DUSP2, DUSP22, DUSP7, DYNLT2B, DYNLT4, EGR1, EGR3, EIF2S1, EIF3J, EIF4G1, EIF5, EIF5A, EIF5B, EIF6, ELMOD3, EMC2, EML5, EML6, EPC1, ERCC6L2, ERO1B, ETS2, ETV2, EVA1C, EXD3, EXOSC8, F2RL2, FAM120AOS, FAM131A, FAM169A, FAM177A1, FAM43A, FAM53B, FAN1, FAR2, FBXO34, FBXO36, FBXO7, FBXO8, FER, FGF7, FGR, FMNL2, FNDC3A, FOS, FOSL1, FOXN1, FOXO3, FPR3, FRMD4A, FYTTD1, GADD45B, GAL3ST4, GAPDHS, GART, GBE1, GCNT7, GJB3, GJB5, GLIPR1, GLS, GLT8D2, GNA15, GNAO1, GNB4, GNL1, GNPDA2, GNPNAT1, GOSR2, GPATCH3, GPD2, GPM6B, GPR132, GPR160, GPR183, GPSM3, GRB7, GREP1, GSTP1, GZF1, H2AC20, H2AC21, H2AX, H2BC21, H3C1, H3C13, HAUS6, HDAC1, HDDC3, HEPHL1, HES1, HES2, HEXIM2, HK1, HNRNPF, HNRNPK, HNRNPL, HOXB1, HRH1, HSBP1L1, HSCB, IAH1, ID3, IER2, IER3, IER5, IL17RB, ING1, INKA2, ISL1, ITGA10, ITGA5, ITGB3, ITPKC, JAZF1, JRKL, JUN, JUNB, JUND, KCNK1, KCTD11, KDELR3, KDM6B, KICS2, KIF20A, KIF24, KIFC1, KIFC2, KLF13, KLF2, KLF9, KLHL17, KLHL6, KLK1, KMT2D, KRT37, KRT78, LAMB2, LARGE2, LBHD1, LBR, LDHAL6B, LEAP2, LEKR1, LEMD2, LENG8, LGALS2, LGALS7, LGALS7B, LIN7B, LMOD1, LMOD3, LMTK3, LNP1, LONRF1, LRP2BP, LRRC18, LRRC8A, LRRTM2, LTB4R, LTBP3, LUC7L2, LXN, LY6G6C, LYPD3, MAB21L2, MAFB, MAN2C1, MAP3K6, MARVELD1, MATN1, MCF2L, MCM9, MDC1, MDM2, MED17, MED23, MED26, MED29, MEPCE, METTL21A, METTL5, MFSD11, MFSD8, MGLL, MIA3, MIB2, MICOS13, MIDN, MISFA, MMP24, MMP9, MNT, MRPL2, MRPS25, MSH6, MTHFR, MTHFS, MTMR7, MTSS2, MYC, MYH3, N4BP3, NAGK, NARF, NAT9, NBL1, NBR1, NCSTN, NDUFAF3, NEMF, NEMP2, NFE2L2, NFKB2, NFKBIZ, NID2, NKIRAS1, NKPD1, NMD3, NME9, NOTCH4, NPY4R, NR2C2, NRARP, NRM, NUP62, NUTM2G, OARD1, OPHN1, OR10AD1, OR4M2, ORM2, ORMDL2, OTOP3, OTUD5, OVOL1, PABPN1, PALS1, PAN3, PANK4, PAXX, PBDC1, PCBP1, PCGF3, PCIF1, PCSK7, PDLIM2, PDPR, PDSS1, PEF1, PER2, PEX14, PGAP3, PGLS, PHETA2, PHF8, PHLDA2, PHLDB3, PHYKPL, PI4K2B, PICALM, PIGP, PIGU, PIGV, PIGW, PLCZ1, PLEKHG5, PLEKHG7, PLK3, PLS3, PMAIP1, PMCH, PMPCB, PODXL2, POFUT4, POLR2A, PPAT, PPCDC, PPFIA3, PPID, PPP1R13L, PPP1R18, PPP1R2, PPP1R27, PPP1R35, PPP1R37, PPP1R3E, PSAPL1, PSMB2, PSMB8, PSMD5, PSORS1C1, PTDSS2, PTP4A1, PYROXD1, RAB26, RAB33B, RAB3GAP2, RABIF, RAD52, RARA, RASAL3, RAVER2, RBBP8, RBM25, RBP2, RDH12, RDH13, RDH14, REEP4, RGL2, RHOB, RHOV, RIC8A, RILP, RIOK3, RIPOR1, RMC1, RNASEK, RNF103-CHMP3, RNF138, RNF19A, RPA3, RPL31, RPL35, RPS5, RPS6KB2, RPSA2, RRAS2, RUFY2, RXRB, SASS6, SCAND1, SEC14L5, SECISBP2, SEMA4D, SENP3, SERF2, SERPINB2, SERTAD1, SETD9, SETDB2, SF3B4, SFN, SFRP5, SGMS2, SH2B3, SH3TC2, SHB, SHF, SIK1, SLC18A2, SLC1A4, SLC24A5, SLC25A32, SLC25A45, SLC2A12, SLC31A2, SLC35E2B, SLC3A1, SLC4A5, SMIM29, SMIM5, SNX32, SOCS3, SPART, SPCS2, SPDYE1, SPIDR, SPTB, SPTBN1, SPTY2D1, SRSF5, SRSF8, SS18L1, SSH3, STK16, STK35, STRN, SUN2, SYNPO2, TAF9B, TASOR, TASOR2, TBC1D22B, TBL1XR1, TBX10, TCF25, TCP11L1, TEAD1, TEAD3, TET3, TGIF1, THAP7, THAP8, THEM4, THG1L, TIGD6, TIPARP, TLCD1, TLDC2, TLNRD1, TM9SF3, TMBIM6, TMEM102, TMEM123, TMEM141, TMEM167A, TMEM184A, TMEM243, TMEM39A, TMPRSS13, TOM1, TOMM70, TOP6BL, TP53RK, TPP1, TRAF4, TREX2, TRIM3, TSC22D2, TSPAN16, TSPYL2, TTC24, TUBA4B, TUBB1, TULP1, TULP2, TXNL4B, TZMP1, UAP1L1, UBAC2, UBAP2L, UBE2D3, UBE2Q2, UBE2S, UBLCP1, UBXN2B, USH2A, USP1, USP11, USP35, USP47, VDAC2, VPS51, VSIG10L, VWC2L, WBP2, WDR33, WDR74, WEE1, WHR1, WRAP53, XRRA1, YWHAZ, ZBTB11, ZBTB24, ZBTB4, ZC3H12A, ZC3H6, ZC3HAV1, ZCCHC14, ZDHHC1, ZDHHC18, ZFC3H1, ZFP36, ZFP36L1, ZFP36L2, ZNF19, ZNF276, ZNF606, ZNF672, ZNF711, ZNF800, ZNG1B

Column: 41598_2020_74051_MOESM1_ESM.xlsx-mRNA_24h_over_1h-symbol
Caption: (NGS, Illumina) was performed to measure the changes in mRNA and miRNA expression at **1**  Supplementary Table 1
Genes (2452): A2ML1, A4GNT, AACS, AADACL2, AASS, ABCA4, ABCA8, ABCA9, ABCB11, ABCD3, ABHD1, ABHD16B, ABHD6, ABRAXAS1, ACADL, ACADVL, ACAP1, ACAP2, ACAT2, ACBD6, ACER1, ACO1, ACOT13, ACOT2, ACOT7, ACOT8, ACP2, ACP4, ACSF2, ACTB, ACTL6B, ACTRT3, ACVR2A, ACYP2, ADAD2, ADAM17, ADAM28, ADAMTS1, ADAMTS4, ADAMTS9, ADAMTSL1, ADAMTSL4, ADAT3, ADCY1, ADCY9, ADGRB2, ADGRF4, ADGRG5, ADH1B, ADI1, ADIRF, ADM5, ADPRH, ADPRS, ADRA1D, ADRB2, AEBP1, AEN, AFF4, AFG3L2, AGAP4, AGK, AGO4, AGPAT4, AGPAT5, AGPS, AHNAK, AHNAK2, AHSA1, AIMP1, AJUBA, AK8, AKAP8, AKT3, ALAD, ALDH1B1, ALG1, ALK, ALKAL2, ALOX12, ALOX15, ALX4, ALYREF, AMMECR1L, AMN, ANG, ANGPTL5, ANKHD1, ANKHD1-EIF4EBP3, ANKLE2, ANKMY2, ANKRD13A, ANKRD22, ANKRD23, ANKRD33B, ANKRD35, ANKRD37, ANKRD40CL, ANKRD42, ANKRD65, ANKRD9, ANKS1A, ANO1, ANO3, ANO8, ANPEP, ANXA1, ANXA3, ANXA5, ANXA8L1, ANXA9, AP1S2, AP5Z1, APBA1, APBB1IP, APC2, APCDD1, APLN, APOBR, APOF, APOL6, ARAP3, AREG, ARF4, ARFGEF3, ARGLU1, ARHGAP1, ARHGAP22, ARHGAP23, ARHGAP27, ARHGAP29, ARHGAP30, ARHGDIB, ARHGEF16, ARHGEF26, ARHGEF37, ARID5A, ARL10, ARL2BP, ARL3, ARL4C, ARL4D, ARL6IP1, ARL6IP6, ARPC2, ARRDC1, ARVCF, ASCC1, ASPG, ASPRV1, ATAT1, ATG14, ATG2B, ATG9B, ATOSA, ATP10D, ATP13A1, ATP13A3, ATP13A5, ATP1A4, ATP5F1B, ATP5PB, ATP6V1B2, ATP6V1D, ATP6V1G1, ATP7A, ATP8B4, ATRAID, ATXN1L, ATXN7, AUP1, AURKAIP1, AVPR1A, AXIN2, AZGP1, B3GALNT2, B3GALT2, B3GALT4, B3GAT2, B3GNT4, B4GALNT3, B4GALT7, B9D1, BAG6, BAIAP2L1, BAP1, BARX2, BASP1, BBIP1, BBOF1, BBS1, BBS2, BBS5, BBS7, BCAR3, BCAS1, BCCIP, BCL2, BEST1, BEST4, BHLHE40, BICRA, BICRAL, BIN2, BIRC3, BLMH, BLTP3A, BMP6, BMP7, BMP8A, BMPR1A, BNIP3L, BNIP5, BOC, BORA, BORCS5, BORCS6, BPIFC, BRCA2, BRD3OS, BRI3, BRK1, BRME1, BRWD1, BSN, BSPRY, BTBD10, BTBD16, BTC, BTG1, BYSL, C11orf16, C11orf24, C11orf91, C11orf96, C12orf57, C12orf75, C14orf132, C15orf40, C19orf44, C19orf73, C19orf81, C1QTNF2, C1QTNF9B, C1orf116, C1orf21, C1orf56, C21orf58, C2CD3, C2CD4A, C3orf62, C4orf36, C5AR1, C6orf132, C6orf141, C7orf57, C8orf74, C9orf40, CA11, CAB39, CABLES2, CABP4, CACYBP, CALB1, CALCOCO2, CALM3, CALML3, CALML5, CALR, CAMK1D, CAMK2N2, CAPNS2, CARD10, CARD11, CARD19, CASC3, CASP14, CASQ1, CAT, CATSPERG, CATSPERZ, CBLB, CBR1, CBY3, CC2D1B, CCDC117, CCDC122, CCDC152, CCDC18, CCDC183, CCDC24, CCDC3, CCDC38, CCDC71L, CCDC73, CCDC74A, CCDC78, CCDC80, CCDC85B, CCDC85C, CCDC88C, CCDC97, CCER2, CCL2, CCL27, CCL3, CCN5, CCNA2, CCND1, CCNI2, CCR1, CCR2, CCR5, CCR7, CCSAP, CCSER1, CCSER2, CCT5, CCT8, CD180, CD1A, CD207, CD24, CD27, CD274, CD2BP2, CD300E, CD48, CD9, CD93, CDAN1, CDC123, CDC37, CDC40, CDC42EP3, CDC50B, CDCP1, CDH1, CDHR2, CDK16, CDK19, CDK4, CDKAL1, CDKN1A, CDKN2C, CDS1, CEACAM16, CEACAM3, CEACAM6, CEBPA, CEBPB, CELSR2, CENPC, CENPF, CENPH, CENPO, CENPT, CEP164, CEP295, CEP57L1, CEP68, CEP85, CFAP144, CFAP161, CFAP210, CFAP276, CFAP43, CFAP44, CFAP53, CFAP57, CFAP70, CFAP73, CFAP90, CFAP97D1, CFB, CFL1, CFTR, CGN, CHAD, CHADL, CHCHD2, CHD1, CHDH, CHMP1B, CHMP4A, CHP2, CHPF2, CHRM3, CHRNA3, CHRNB1, CHST2, CHSY1, CIDEB, CILP, CIMAP1C, CIMIP2A, CIRSR, CKAP4, CKM, CLDN1, CLDN23, CLDN6, CLDN8, CLDN9, CLEC2B, CLEC3B, CLEC4E, CLEC5A, CLIC4, CLIC6, CLK3, CLMN, CLN5, CLN8, CLOCK, CLTC, CLVS1, CMPK2, CMTR1, CNDP1, CNGB1, CNIH2, CNN3, CNOT1, CNOT12, CNOT2, CNOT7, CNP, CNTD1, CNTNAP3, CNTRL, COA1, COBL, COG5, COG7, COL14A1, COL15A1, COL16A1, COL17A1, COL1A1, COL1A2, COL23A1, COL3A1, COL4A1, COL4A2, COL5A1, COL7A1, COQ10B, COQ8A, COTL1, COX11, COX20, COX5B, COX6A1, COXFA4L2, CPLANE2, CPT2, CRACR2B, CREB3, CREB3L2, CRISPLD2, CRKL, CRNKL1, CRTAC1, CRTAP, CRX, CRY2, CRYAB, CRYBA1, CS, CSF2RB, CSKMT, CSMD1, CSNK1E, CSNK2A2, CSPG4, CSRNP1, CSTB, CT83, CTDSP1, CTHRC1, CTNNAL1, CTNNB1, CTR9, CTSK, CTSW, CTSZ, CUL5, CXCL1, CXCL10, CXCL14, CXCL16, CXCL2, CXCL3, CXCL8, CXCR1, CYB5R1, CYBA, CYBB, CYCS, CYP20A1, CYP27B1, CYP2W1, CYP4A11, CYP51A1, CYRIA, CYRIB, CYTH3, CYTH4, DAAM1, DALRD3, DAPK3, DAPP1, DARS2, DAZAP2, DBP, DBX2, DCAF13, DCHS2, DCN, DCUN1D3, DDR1, DDX21, DDX24, DDX25, DDX27, DDX5, DDX55, DDX59, DEFB1, DEGS1, DENND4C, DEPP1, DEXI, DGCR6, DHCR24, DHRS1, DHRS4, DHRS7, DHX15, DHX32, DHX37, DHX38, DIPK1B, DKK2, DLG4, DLG5, DNAAF1, DNAAF3, DNAH1, DNAH17, DNAH2, DNAH3, DNAH8, DNAJA1, DNAJB11, DNAJB7, DNAJC14, DNAJC24, DNAJC6, DNALI1, DNASE1, DND1, DNHD1, DNTTIP2, DOCK2, DOCK3, DOCK5, DOK4, DONSON, DPP6, DPY19L3, DRAP1, DRC2, DRC9, DSG1, DSG3, DSP, DST, DTX3L, DTX4, DUOX2, DUOXA2, DUSP1, DUSP12, DUSP18, DUSP2, DUSP22, DUSP6, DUSP7, DYNC1LI1, DYNLT2B, DYNLT3, DYNLT4, DZIP1L, DZIP3, E2F2, E4F1, EAF1, EAPP, EDEM1, EDIL3, EEF1A1, EEF1G, EEF2, EEF2K, EFCAB10, EFCAB7, EFHD2, EFNA3, EGFR, EGLN1, EGLN3, EGR1, EGR3, EHD1, EHD4, EIF1, EIF1AX, EIF2A, EIF2B1, EIF3E, EIF3F, EIF3I, EIF3J, EIF4A3, EIF4B, EIF4E3, EIF4EBP3, EIF4G2, EIF5B, EIF6, ELAVL1, ELL3, ELOA, ELOF1, EMC1, EMC2, EME2, EMG1, EMILIN2, EML6, EMP1, EMP2, EMP3, ENAM, ENDOG, ENO4, EPB41L3, EPGN, EPHA1, EPHA10, EPHA2, EPHB1, EPHB3, EPHB6, EPHX2, EPOP, EPPK1, EPX, ERBB3, ERCC5, ERCC6L2, ERO1A, ERO1B, ERRFI1, ERVFRD-1, ESD, ESRP2, ESRRA, ESYT3, ETV2, EVC, EVL, EXD3, EXOC2, EXOC3, EXOC3L1, EXOSC4, EXPH5, EYS, F2R, F2RL2, F2RL3, F5, FAABTP, FAAP20, FABP5, FABP7, FAF1, FAM110C, FAM117B, FAM131A, FAM161B, FAM168A, FAM169A, FAM171A2, FAM171B, FAM174A, FAM177A1, FAM184B, FAM216B, FAM219B, FAM25A, FAM32A, FAM50A, FAM50B, FAM53C, FAM90A1, FANCC, FANK1, FAT2, FAU, FAXDC2, FBXL15, FBXL16, FBXL17, FBXL8, FBXO10, FBXO33, FBXO36, FBXO40, FBXO41, FBXO42, FBXO44, FBXO8, FCER1A, FCGBP, FCGR1A, FCHSD1, FCHSD2, FCN1, FCRL6, FEM1C, FGD5, FGF23, FGF7, FGFBP1, FGR, FHIP2B, FHOD1, FHOD3, FIBIN, FIRRM, FIS1, FKBP9, FLG, FLG2, FLT1, FMNL2, FNDC11, FNDC3A, FNDC8, FNDC9, FOS, FOSL1, FOXH1, FOXJ2, FOXK1, FRAT2, FREM1, FREM3, FRMD7, FRYL, FSD2, FSIP2, FSTL1, FSTL3, FTH1, FTL, FTSJ3, FUBP1, FURIN, FXYD7, FZD4, FZD5, FZD6, G0S2, GABPA, GABPB2, GADD45B, GADD45GIP1, GAL3ST4, GALE, GALM, GALNT1, GALNT15, GALT, GAN, GAPDH, GAPDHS, GAPT, GARIN6, GART, GAS1, GAST, GATAD1, GATB, GATM, GBA2, GBP6, GCHFR, GCNT2, GCNT3, GCNT4, GCNT7, GDF7, GDPD5, GEMIN4, GFPT2, GGA1, GGN, GIGYF1, GIGYF2, GIPC2, GJA1, GJB2, GJB3, GJB4, GJB5, GJB7, GJD3, GLA, GLB1L, GLIPR1, GLIPR1L1, GLIS2, GLS, GLS2, GLT8D1, GLT8D2, GLTP, GMFB, GMFG, GMIP, GNA11, GNAI1, GNAT2, GNG12, GNL2, GNPDA2, GNPNAT1, GNS, GOLGA1, GOLGA8S, GOLGA8T, GOLIM4, GON4L, GOSR2, GPA33, GPANK1, GPAT2, GPR108, GPR137, GPR171, GPR183, GPR39, GPR61, GPR62, GPR65, GPRC5A, GPRIN2, GPS2, GPX2, GPX3, GPX8, GRAMD4, GRAPL, GRB7, GREB1, GREP1, GRHL2, GRID2IP, GRIK1, GRIN3B, GRPEL1, GRPEL2, GRTP1, GRWD1, GSPT1, GTF3C1, GTF3C6, GTPBP2, GTPBP4, GUCY2C, GUK1, GYS2, H1-10, H1-2, H1-3, H1-4, H1-5, H2AC11, H2AC12, H2AC13, H2AC20, H2AC21, H2AC6, H2AC8, H2AZ2, H2BC11, H2BC13, H2BC15, H2BC17, H2BC18, H2BC21, H2BC26, H2BC9, H3C10, H3C2, H3C7, H4C1, H4C16, H4C2, H4C3, H4C4, H4C5, H4C6, H4C8, HACD4, HADHA, HAND2, HAPSTR1, HAS1, HAS3, HBEGF, HCLS1, HDAC1, HDGF, HDHD3, HEATR5B, HEATR6, HECA, HEG1, HENMT1, HEPHL1, HES1, HEXA, HHAT, HIP1R, HIPK4, HIVEP2, HK2, HK3, HLA-B, HLA-DOA, HLA-DPB1, HLA-DQB2, HLA-DRA, HLA-F, HLF, HMCN1, HNRNPAB, HNRNPF, HNRNPK, HNRNPU, HOXA2, HOXA3, HOXA7, HOXB1, HOXC10, HOXC11, HOXC12, HOXC13, HOXC9, HPCA, HRC, HS3ST3A1, HS3ST6, HSP90AB1, HSP90B1, HSPA4, HSPA5, HSPA8, HSPA9, HSPB1, HSPB2, HSPH1, HTR2B, HTR3E, HTRA1, HTRA3, HYAL1, ICAM1, ID4, IDE, IDI1, IDI2, IDO1, IER2, IER3, IER5, IFI30, IFNAR2, IFNGR1, IFRD2, IFT172, IGBP1, IGFBP4, IGIP, IGSF6, IGSF9B, IKBIP, IL10, IL11RA, IL12RB1, IL12RB2, IL13RA1, IL15RA, IL17RA, IL17RB, IL1B, IL20, IL20RA, IL20RB, IL22RA1, IL4R, IL6, IL7R, ILF2, IMP4, IMPA2, ING1, INHBA, INSIG2, INSYN2B, INTS4, INTS8, IPMK, IPO4, IPO7, IPPK, IQANK1, IQCH, IRX3, ISCA2, ISG15, ISG20, ISL1, ITFG2, ITGA2, ITGA9, ITGAE, ITGB3, ITGB7, ITGB8, ITIH2, ITPKC, ITPR2, ITPRIPL2, IVL, IZUMO1, JAG1, JAK3, JAZF1, JMJD1C, JMJD6, JOSD1, JPH2, JTB, JUN, JUNB, JUND, KATNIP, KBTBD12, KCNA3, KCNE2, KCNJ9, KCNK1, KCNMB1, KCTD11, KCTD4, KDELR3, KDM2B, KDM4B, KDM7A, KHSRP, KIAA1549L, KIAA2013, KICS2, KIF13B, KIF18A, KIF20B, KIF24, KIFC1, KIFC2, KIFC3, KLB, KLF12, KLF13, KLF2, KLF3, KLF4, KLF5, KLF9, KLHL17, KLHL21, KLHL35, KLHL40, KLHL42, KLK1, KLK10, KLRF2, KMO, KMT2B, KMT2E, KMT5B, KPLCE, KPNA2, KPNA4, KPNB1, KPRP, KRI1, KRR1, KRT1, KRT10, KRT15, KRT16, KRT17, KRT2, KRT20, KRT23, KRT3, KRT31, KRT6A, KRT6B, KRT6C, KRT78, KRT8, KRTAP5-2, L3MBTL2, LACTB, LAMA1, LAMB2, LAMB4, LAP3, LAPTM5, LCA5L, LCE1A, LCE1B, LCE1C, LCE1D, LCE1F, LCE2B, LCE2C, LCE5A, LCORL, LCP1, LDAF1, LDHAL6B, LEAP2, LEMD2, LGALS7, LGALS7B, LGALSL, LGI4, LGR4, LGR5, LHCGR, LHFPL3, LHFPL6, LILRA6, LIMD1, LIME1, LIN7B, LIN7C, LIPE, LIPG, LIPK, LIPM, LLGL1, LLPH, LMAN1, LMNB2, LMO1, LOC391322, LONP1, LONRF1, LOXL3, LPCAT1, LPCAT3, LPIN2, LPIN3, LRG1, LRIG1, LRIT2, LRP11, LRP4, LRRC1, LRRC18, LRRC25, LRRC59, LRRC75A, LRRC8A, LRRC8E, LRRN4, LRRTM2, LRRTM3, LSM7, LSMEM2, LSP1, LTB4R, LTBP3, LTC4S, LTO1, LTV1, LURAP1L, LXN, LY6D, LY6G5C, LY6G6C, LY9, LYPD6B, LYPLAL1, LYRM1, LYSMD4, LYZ, LZTS1, MAB21L2, MAFF, MAFK, MAGEF1, MAK16, MAML3, MANEA, MANF, MAOA, MAP1A, MAP1LC3C, MAP2K1, MAP2K2, MAP3K1, MAP3K15, MAP3K19, MAP3K6, MAP7D1, MAPK13, MAPK6, MAPRE1, MARCKS, MARCKSL1, MARCO, MARK2, MARVELD1, MASP2, MAST1, MAST2, MATCAP1, MATCAP2, MATN1, MBLAC1, MBP, MC1R, MCAM, MCCC1, MCCD1, MCF2L, MCMBP, MDM2, MED1, MED12L, MED13L, MED19, MED23, MEDAG, MEGF11, MEGF6, MEGF9, MEIOC, MEIS1, METRN, METTL21A, METTL23, METTL25, METTL5, MFAP1, MFSD11, MFSD6, MGAT2, MGAT4A, MGMT, MGP, MICB, MIDN, MILR1, MIPEP, MIS18BP1, MISFA, MKRN1, MKRN3, MLEC, MMACHC, MMP12, MMP19, MMP24, MMP28, MMP3, MMRN2, MMS19, MMS22L, MNT, MPEG1, MPG, MPLKIP, MPP7, MPZL2, MRAP, MRFAP1, MRGPRX3, MRM2, MRM3, MROH1, MRPL28, MRPL32, MRPL43, MRPL49, MRPL51, MRPS17, MRPS18C, MRPS25, MRPS30, MRPS7, MRPS9, MSANTD2, MSANTD3, MSC, MSH6, MSMP, MSN, MSS51, MT2A, MTA3, MTCP1, MTF1, MTFR1L, MTHFD2L, MTM1, MTREX, MTSS1, MTSS2, MUC16, MUL1, MUS81, MX2, MXD3, MXD4, MXRA5, MXRA7, MYEF2, MYG1, MYH9, MYL12A, MYL5, MYO1C, MYO1D, MYO1H, MYO7B, MYRIP, MZB1, N4BP3, NAA15, NAALAD2, NAB1, NADK2, NADSYN1, NAMPT, NANOG, NAP1L2, NAPRT, NARF, NARS1, NATD1, NAXE, NBL1, NBR1, NCAPG, NCAPG2, NCBP3, NCCRP1, NCLN, NCOA2, NDUFAF3, NECAB1, NECTIN1, NECTIN4, NEIL1, NELFCD, NEMP2, NES, NEURL1, NEURL1B, NEUROD2, NFE2L3, NFIL3, NFIX, NFKBIA, NFKBIE, NHERF1, NHLH1, NID2, NIM1K, NIPAL3, NKIRAS1, NKIRAS2, NKPD1, NKRF, NLRP10, NLRP6, NME3, NMNAT3, NMT1, NMT2, NMU, NNAT, NNMT, NOA1, NOC2L, NOC3L, NOL3, NOL7, NOLC1, NOP10, NOP16, NOP53, NOP58, NOTCH3, NOTCH4, NPAS1, NPAT, NPC1, NPR2, NPTX2, NPY4R, NQO2, NR2C2, NRARP, NRBF2, NRM, NSMAF, NSUN3, NSUN7, NT5DC2, NTHL1, NTN1, NTN3, NUAK1, NUBP2, NUCLEOLIN, NUDC, NUDCD1, NUDT13, NUDT15, NUDT18, NUFIP2, NUP153, NUP188, NUP210L, NUP42, NUS1, OARD1, OAZ1, OAZ2, OBSCN, ODC1, ODF4, OGFOD1, OGFR, OGFRL1, OLFML1, OLFML2A, OPA3, OPHN1, OPN1SW, OPN3, OR10V1, OR2A2, OR2B11, OR4M2, OR5K2, ORMDL2, OSBPL11, OSGEPL1, OSGIN2, OTOP2, OTOP3, OTUD1, OTUD4, OTUD7A, OVOL2, OXNAD1, OXR1, P2RY1, P3H4, PA2G4, PAF1, PAGR1, PAIP2B, PAK1IP1, PALMD, PALS1, PANX1, PARD6G, PARP14, PAXX, PBDC1, PBX2, PCGF3, PCK2, PCNX1, PCP2, PCSK1, PCSK7, PCYOX1, PDAP1, PDCD1, PDCD2L, PDCD5, PDCL, PDE12, PDE4D, PDGFB, PDGFRB, PDIA4, PDIK1L, PDPR, PDXK, PEA15, PEX14, PEX39, PFDN2, PFN1, PGAM1, PGAP3, PGAP4, PGBDF, PGLS, PGLYRP1, PGLYRP3, PGM1, PGP, PGPEP1, PGRMC2, PGS1, PHAF1, PHC1, PHETA2, PHGDH, PHIP, PHKA2, PHLDA1, PHLPP1, PHYKPL, PI3, PI4K2B, PIAS4, PIEZO1, PIGB, PIGH, PIGP, PIGS, PIK3AP1, PIK3C2G, PIK3CD, PIM2, PIN4, PINK1, PINX1, PIP4K2B, PITPNA, PITPNM2, PKD1L3, PKDREJ, PKN2, PKN3, PKP3, PLA2G2F, PLAC8L1, PLBD1, PLCH2, PLD6, PLEC, PLEK, PLEK2, PLEKHG1, PLEKHG2, PLEKHG5, PLEKHH1, PLEKHH2, PLEKHH3, PLEKHO1, PLGRKT, PLLP, PLPP6, PLPPR3, PLSCR1, PLXDC1, PMAIP1, PMPCB, PNN, PNO1, PNOC, PNP, PNRC1, PNRC2, POF1B, POFUT4, POLDIP2, POLG2, POLH, POLR1C, POLR1G, POLR2A, POLR2B, POLR2C, POLR2D, POLR2E, POLR2J, POLR3GL, POMP, POP7, POU2AF3, POU3F1, PP2D1, PPFIA3, PPIB, PPIF, PPIL1, PPL, PPM1G, PPM1N, PPP1R13L, PPP1R14C, PPP1R15A, PPP1R16A, PPP1R18, PPP1R37, PPP1R3E, PPP1R3F, PPP1R9B, PPP2CA, PPP2R3A, PPP2R5A, PPP3R1, PPP4R3A, PPP6R1, PPRC1, PRCD, PRELID1, PREX1, PRIMPOL, PRKAG2, PRKCH, PRKD2, PRKG1, PRMT2, PROB1, PROS1, PRPF3, PRPF31, PRPF40A, PRPF6, PRPH, PRRC2C, PRRG2, PRRT3, PRSS22, PRSS23, PSAPL1, PSD, PSMA7, PSMB8, PSMD11, PSMD2, PSMD3, PSMD7, PSMD8, PSME2, PSMG3, PSORS1C1, PSTPIP2, PTCD2, PTCH2, PTCHD4, PTDSS2, PTGDR, PTGDR2, PTGER2, PTGER4, PTGES, PTGIR, PTGS2, PTOV1, PTP4A2, PTPN1, PTPN14, PTPN21, PTTG1IP, PTX3, PUM2, PUM3, PYCR3, PYDC1, PYGO2, PYROXD1, RAB11B, RAB21, RAB22A, RAB25, RAB26, RAB31, RAB33B, RAB4A, RAB7A, RAB8B, RABGAP1, RABGEF1, RABIF, RACK1, RAD17, RAD23A, RAD9B, RAET1G, RALBP1, RAN, RANBP1, RANBP9, RAP2B, RAPGEFL1, RARRES1, RASA3, RASL11A, RASSF4, RAVER2, RBBP8, RBBP8NL, RBM25, RBM42, RBM4B, RBM8A, RBP3, RBP7, RCN1, RCOR2, RDH12, RDH14, REEP4, REEP5, RELL1, REN, REV3L, RFLNB, RFTN2, RGL2, RGMB, RGP1, RGS14, RGS20, RHCG, RHOB, RHOBTB2, RHOV, RIC8A, RIGI, RILP, RIMKLA, RIOK3, RIPOR3, RLF, RMC1, RMDN1, RMND5B, RNASEH1, RNASEL, RND1, RNF113A, RNF113B, RNF123, RNF149, RNF175, RNF183, RNF19A, RNF213, RNF25, RNPEP, ROGDI, ROMO1, RORC, RPA2, RPA3, RPE, RPF1, RPF2, RPL10A, RPL13A, RPL15, RPL18, RPL23, RPL23A, RPL26, RPL26L1, RPL3, RPL31, RPL35A, RPL36AL, RPL5, RPL7, RPL7A, RPS18, RPS19BP1, RPS2, RPS23, RPS3, RPS3A, RPS4X, RPS6, RPS6KA3, RPS6KL1, RPS7, RPS8, RPTN, RRP1, RRP15, RRP9, RRS1, RSAD2, RSKR, RSL1D1, RSPH4A, RSRP1, RTL1, RTL5, RTL6, RTL8C, RTN4R, RUFY2, RUVBL1, RWDD4, RXRA, RYBP, S100A1, S100A11, S100A12, S100A13, S100A2, S100A3, S100A4, S100A7, S100A7A, S100A8, S100A9, S100B, S100P, S1PR1, S1PR2, S1PR4, SACK1B, SACK1C, SACK1F, SALL2, SAMD11, SAMD14, SAMD4B, SAP25, SAP30BP, SARM1, SASH1, SASS6, SAV1, SBDS, SBF2, SCAMP2, SCAND1, SCARA5, SCART1, SCGB3A2, SCRT2, SCTR, SDC1, SDCBP2, SDE2, SEC14L5, SEC22C, SEC61A1, SEC61B, SEC63, SECISBP2, SEL1L3, SELE, SELENBP1, SELENOM, SELENOS, SELENOW, SEMA3D, SEMA3F, SEMA4D, SERF2, SERHL2, SERP1, SERPINA12, SERPINB1, SERPINB12, SERPINB13, SERPINB3, SERPINB4, SERPINB9, SERTAD1, SERTAD4, SESN2, SET, SETBP1, SETD9, SF3A3, SF3B3, SF3B6, SFN, SFPQ, SFRP1, SFRP2, SFSWAP, SFT2D3, SGF29, SGMS1, SGMS2, SGSM3, SH2D3A, SH3BP4, SH3GLB2, SH3RF2, SH3TC1, SHF, SIGLEC15, SIK1, SIPA1L2, SIRAL1, SIX5, SKIC2, SKIC3, SKIDA1, SLAMF7, SLAMF8, SLC10A1, SLC12A7, SLC16A14, SLC16A8, SLC1A4, SLC1A7, SLC20A1, SLC20A2, SLC24A5, SLC25A15, SLC25A18, SLC25A32, SLC25A45, SLC26A3, SLC27A1, SLC27A3, SLC29A2, SLC2A1, SLC2A3, SLC2A4RG, SLC2A5, SLC30A4, SLC31A1, SLC34A1, SLC35A4, SLC35B2, SLC35E1, SLC37A1, SLC38A2, SLC38A4, SLC38A6, SLC39A8, SLC3A1, SLC40A1, SLC43A2, SLC44A1, SLC48A1, SLC49A3, SLC4A5, SLC4A7, SLC51B, SLC6A14, SLC6A17, SLC6A4, SLC7A14, SLC9A1, SLCO3A1, SLCO4A1, SLIT3, SLITRK6, SMAD4, SMARCAL1, SMC3, SMCR8, SMIM17, SMIM18, SMIM19, SMIM20, SMIM29, SMIM5, SMO, SMPD3, SMPDL3A, SMU1, SMURF2, SNAP47, SNAPC5, SNAPIN, SNCG, SNF8, SNIP1, SNPH, SNRNP70, SNRPD3, SNRPF, SNRPG, SNW1, SNX17, SNX22, SNX24, SNX30, SNX32, SOCS2, SOCS3, SOD1, SOD2, SOSTDC1, SOWAHC, SOWAHD, SOX15, SOX4, SP5, SP6, SPACA4, SPAG17, SPATA18, SPATA31H1, SPC25, SPCS3, SPDYE1, SPG11, SPINK9, SPMIP4, SPNS2, SPON1, SPPL3, SPRN, SPRR1B, SPRR2A, SPRR2D, SPRTN, SPTBN2, SPTLC3, SPTSSB, SPTY2D1, SRFBP1, SRGN, SRM, SRP14, SRP19, SRR, SRRD, SRSF10, SRSF12, SRSF4, SRSF9, SSBP2, SSH3, SSR3, SSRP1, ST6GALNAC2, ST8SIA4, STAG3, STAM2, STARD5, STC1, STEAP1, STING1, STIP1, STK25, STK38L, STK40, STOX2, STRADA, STRAP, STS, STUB1, STX11, STX18, SUCNR1, SULT1C3, SUPT4H1, SUPT7L, SURF1, SURF2, SURF4, SUSD5, SVBP, SYCP2, SYNGR1, SYT11, SZT2, TACC2, TACSTD2, TADA2B, TAF10, TAF13, TAF1B, TAF5, TAF6L, TAF7, TARDBP, TASL, TASOR2, TBC1D17, TBC1D8, TBCD, TBX10, TBX18, TBX2, TCEA3, TCF25, TCF7, TCFL5, TCP11L1, TCP11L2, TEAD1, TEDC2, TENM4, TENT5B, TERF2, TES, TET3, TFAM, TFAP2C, TGM4, THAP3, THAP8, THAP9, THBD, THBS1, THNSL1, THY1, TIGAR, TIGD2, TIMM17A, TIMM23, TIMMDC1, TIMP1, TIMP3, TINCR, TIRAP, TLCD1, TLDC2, TLNRD1, TLR2, TLR3, TLR9, TM4SF1, TM7SF2, TM9SF3, TMA7, TMBIM6, TMC3, TMCO6, TMED1, TMED2, TMED6, TMEM102, TMEM119, TMEM120A, TMEM120B, TMEM123, TMEM132B, TMEM140, TMEM141, TMEM154, TMEM167A, TMEM181, TMEM184A, TMEM217, TMEM221, TMEM234, TMEM238L, TMEM242, TMEM243, TMEM254, TMEM41A, TMEM41B, TMEM50B, TMEM69, TMPRSS11F, TMPRSS13, TMSB10, TMT1A, TMTC3, TNC, TNFAIP1, TNFAIP2, TNFAIP3, TNFAIP6, TNFRSF10A, TNFRSF10C, TNFRSF10D, TNFRSF12A, TNFRSF1B, TNFRSF21, TNFSF4, TNNI1, TNXB, TOE1, TOM1, TOMM34, TOP1, TOP2B, TOP6BL, TOR1AIP1, TOR3A, TP53AIP1, TP53INP2, TPGS2, TPM4, TPP1, TPPP, TPRG1, TPRX1, TRAF3IP3, TRAF4, TRAPPC14, TRAPPC8, TRIAP1, TRIB1, TRIM16, TRIM27, TRIM28, TRIM29, TRIM3, TRIM41, TRIM44, TRIM62, TRIM7, TRMT10C, TRMT112, TRMT6, TRNAU1AP, TRNP1, TRNT1, TRPV6, TSC22D2, TSC22D3, TSC22D4, TSEN54, TSPAN31, TSPYL4, TTC28, TTC36, TTLL13, TUBA1A, TUBA1B, TUBA1C, TUBA4B, TUBB1, TUBB4B, TUBB6, TUBG1, TUBG2, TUBGCP2, TUBGCP6, TULP1, TULP2, TUSC1, TUSC2, TUT1, TVP23A, TVP23C, TWIST1, TWIST2, TXNDC11, TXNIP, TXNRD2, TYMP, TZMP1, U2SURP, UAP1, UBA7, UBE2D3, UBE2D4, UBE2N, UBE2Q2, UBE2S, UBTD1, UBXN7, UBXN8, UFM1, UGCG, UGT2B11, ULK1, ULK4, UNC13B, UNC45A, UNC5A, UPK1A, UPP1, UQCC3, UQCC6, UQCRC1, USP1, USP11, USP51, USP54, UTP11, UTP3, UTRN, VASN, VASP, VAT1, VAV1, VCP, VDAC1, VDAC2, VMA22, VPS26B, VPS33B, VPS45, VPS51, VPS52, VPS9D1, VSIG8, VTN, VWA2, WASL, WBP11, WDPCP, WDR12, WDR3, WDR38, WDR43, WDR54, WDR55, WDR6, WDR70, WDR73, WDR74, WDR77, WDR88, WEE1, WEE2, WHR1, WNK2, WNT10A, WNT3, WNT8B, WRAP53, WTAP, WWC2, WWOX, XPO1, XPO5, XPOT, YARS2, YBX1, YIF1A, YKT6, YRDC, YWHAG, YWHAZ, ZBTB12, ZBTB24, ZBTB3, ZBTB38, ZBTB44, ZC3H18, ZC3H4, ZC3H6, ZC3HAV1, ZCCHC14, ZCCHC2, ZCCHC3, ZCWPW1, ZDHHC1, ZDHHC18, ZDHHC5, ZFC3H1, ZFP14, ZFP28, ZFP36, ZFP36L1, ZFP36L2, ZFP41, ZFR, ZFYVE26, ZHX1, ZHX3, ZMPSTE24, ZMYM1, ZMYM6, ZNF107, ZNF224, ZNF227, ZNF277, ZNF292, ZNF296, ZNF335, ZNF337, ZNF33B, ZNF347, ZNF367, ZNF385C, ZNF395, ZNF398, ZNF416, ZNF420, ZNF439, ZNF440, ZNF45, ZNF469, ZNF483, ZNF485, ZNF510, ZNF512B, ZNF517, ZNF524, ZNF526, ZNF544, ZNF552, ZNF584, ZNF606, ZNF622, ZNF629, ZNF646, ZNF649, ZNF668, ZNF672, ZNF697, ZNF704, ZNF710, ZNF711, ZNF736, ZNF737, ZNF738, ZNF750, ZNF789, ZNF79, ZNF804A, ZNF814, ZNF830, ZNF836, ZNFX1, ZPR1, ZSCAN1, ZSCAN2, ZZEF1
